Gene lists read by software from the paper's tables and supplementary files (Rummagene). Names were converted to human gene symbols, whatever the organism studied; row order is not kept.

Genes (7): EGF, FGF10, FGF18, FGF2, FGF22, FGF9, VEGFA
Column: cimb-48-00102.nxml-Table_1-Growth_Factor

Paper: PMC12839674
